Paper: PMC7438809
Gene lists read by software from the paper's tables and supplementary files (Rummagene). Names were converted to human gene symbols, whatever the organism studied; row order is not kept.

Column: CTM2-10-e112-s005.docx-0-Name
Caption: SUPPORTING INFORMATION  Click here for additional data file
Genes (6): S100A9 IL6 IL10 POU5F1 STAT3 S100A8
